Gene lists read by software from the paper's tables and supplementary files (Rummagene). Names were converted to human gene symbols, whatever the organism studied; row order is not kept.

Genes (17): GNMT COL10A1 ADGRB3 ERV3-1-ZNF117 IL23A MBOAT4 TAGLN CHGB AGA STIMATE CXCL8 HLA-DRB1 TRIM34 TM4SF18 CAPNS2 CXCR3 C5AR2
Column: jciinsight-9-178823-s247.pdf-0-Upregulated

Genes (17): C11orf16 UGT1A3 TAS2R31 EPN3 KRTAP2-4 NKAIN4 INHBA NOTCH4 PTGIR PLAAT4 PLAC8 GLT1D1 SPANXC PTPRM FGD2 FRG2 WDR93
Column: jciinsight-9-178823-s247.pdf-0-Unnamed_1

Genes (11): CYP4B1 GPRIN3 CHRM5 PEX5L C4orf50 GALR3 PCDHGC5 GPRASP2 RBM14-RBM4 HHIPL2 KRT79
Column: jciinsight-9-178823-s247.pdf-0-Unnamed_2

Genes (10): E2F7 GABRB2 PLA2G4C ST3GAL5 CXCL1 GOLGA8S SNAI2 LETM2 CFL2 IL1RAP
Column: jciinsight-9-178823-s247.pdf-1-ZNF624

Genes (11): TIE1 CHGA KRT34 H2BC17 CCN2 TBC1D7-LOC100130357 ITGB3 XCR1 FSD2 PCDHGA9 CSDC2
Column: jciinsight-9-178823-s247.pdf-1-PLAU

Genes (10): PAPSS2 GZMB SCG2 KRT40 CD274 RARB DUSP19 SPRR2D ZEB1 BIRC7
Column: jciinsight-9-178823-s247.pdf-1-ZBED3-AS1

Genes (20): DNAJA3 PRRC2B SUCLG1 NPEPPS DHX29 MARK2 EIF3L RPS7 MCCC1 KANK2 MYH13 RPL9 CSDE1 NIFK TACC2 EEF1B2 ZNF207 PURA PEBP1 ZCCHC3
Column: jciinsight-9-178823-s247.pdf-2-Protein

Genes (20): PABPC4 MED16 MAP3K20 HAUS1 HDLBP SPATS2 CREBBP RPL3 PPP2R1A CLTCL1 KLHL11 CKAP5 RPS5 PKP3 CCDC88C RPS9 TLK2 RAVER1 PDE8A EIF3G
Column: jciinsight-9-178823-s247.pdf-2-Protein_1

Genes (20): TJP3 EXOSC4 G3BP2 LARP1 RAD54B RAF1 EIF3D EIF3M NEDD1 ASCC3 HNRNPUL1 SEC23A RPL15 OR2V2 KALRN ATAD3C TIAL1 EML1 DHX30 EIF2S1
Column: jciinsight-9-178823-s247.pdf-2-Protein_2

Genes (20): MED15 HSD17B4 TRIOBP HNRNPR MED14 EIF3A TWF1 NCBP1 SEPTIN1 PSPC1 FUBP3 ACADSB EIF3B TES EIF3I PGAM5 STAU2 XRN2 PTH2R TBL3
Column: jciinsight-9-178823-s247.pdf-2-Protein_3

Genes (20): SEC16A HRNR HNRNPU TSLIG3A FLG2 NUCLEOLIN HSPA9 SERBP1 LRPPRC RPS3A RPL4 YWHAZ RPL10A ERLIN1 RBM14 HNRNPK RRBP1 LSG1 API5 HNRNPF
Column: jciinsight-9-178823-s247.pdf-2-Protein_4

Genes (18): UBAP2 EIF4A3 SEC24D KHDRBS1 NUFIP2 YBX3 PPFIBP1 MOV10 IGF2BP2 HAUS3 IKBKB FXR1 DDX1 EWSR1 YTHDF3 EIF4G2 DHX9 SEC13
Column: jciinsight-9-178823-s247.pdf-3-VARS

Genes (18): SEC24C PAWR EML4 CAPRIN1 TTC27 TRA2B RPS3 FAM120A SLC25A11 IGF2BP3 EEF1D FMR1 HAUS5 FXR2 EZR SEC24A SEC24B XRCC5
Column: jciinsight-9-178823-s247.pdf-3-DDX6

Genes (18): G3BP1 STRAP FUS USP10 TMPO KHSRP UPF1 SEC23B RPS8 RPS2 HAUS6 RPS6 RPL8 EEF1A2 NMNAT1 RPL7 SYNCRIP YBX1
Column: jciinsight-9-178823-s247.pdf-3-PABPC1

Genes (16): PTBP1 HAUS8 HNRNPA0 EIF3F EIF4G1 PPFIA1 XRCC6 MAP4 RTRAF RTCB EIF4E SEPTIN2 EIF3E RPSA RPS4X GOLGA2
Column: jciinsight-9-178823-s247.pdf-3-VAPB

Genes (19): DDX5 HNRNPH2 HSP90AB1 RNMT TOP3B ATXN2L LMNA HNRNPH1 EIF4A1 NONO ELAVL1 DHX15 TBC1D9B TSLIG3B TAF15 STAU1 UBAP2L HNRNPA3 RPL6
Column: jciinsight-9-178823-s247.pdf-3-ALB

Genes (47): CHRNA4 WNT9B TRIM54 C11orf96 ALDH3A1 RNF182 NIPAL4 HAPLN3 LSMEM2 VAT1L COL2A1 TMPRSS4 C16orf86 KLF1 IL3RA DMGDH CNPY3-GNMT TNS1 SIGLEC6 CPXM1 CYP26A1 F8A3 CHRNA10 FAM131B UPK3BL1 MLPH PROZ SPTSSB SPON1 NUAK1 KCNK3 GNG11 MSH5 CBR3 INSL3 FOXD1 CHST6 C1QTNF8 PCYT2 MEFV APLNR CLDN5 XPNPEP2 NXNL2 C11orf86 KRT71 CLCNKB
Column: jciinsight-9-178823-s249.xlsx-Fig_4A-Downregulated_gene

Genes (96): DACH2 PAPSS2 IL23A TMEM144 GALR3 SPDYE13 RARB SPRR2D SPANXC FGD2 UGT1A3 EPN3 TM4SF18 CHGB CAPNS2 HHIPL2 AGA H2BC17 ROBO4 SNAI2 PTPRM PLAU KRTAP2-4 BANF2 TBC1D7-LOC100130357 C5AR2 KRT34 GOLGA8S CXCL1 NOTCH4 INHBA PLA2G4C ZNF624 MSANTD3-TMEFF1 PCDHGA9 ZEB1 CD274 GPRIN3 CXCL8 GNMT HLA-DRB1 GZMB MBOAT4 TIE1 SLCO6A1 C11orf16 SCG2 ALLC CHGA ST3GAL5 ERV3-1-ZNF117 GABRB2 CCN2 DUSP19 PRSS1 KRT79 PLAC8 CSDC2 HEPACAM2 TRIM34 MYLK3 IL1RAP GAB3 BIRC7 PRR20E RBM14-RBM4 PLAAT4 ISY1-RAB43 GLT1D1 GPRASP2 KRT40 XCR1 NKAIN4 E2F7 CYP4B1 TAS2R31 FSD2 ADGRB3 WDR93 HMSD COMMD3-BMI1 LETM2 C4orf50 TAGLN ITGB3 STIMATE FRG2 PEX5L COL4A5 PCDHGC5 CHRM5 COL10A1 FSTL1 PTGIR CFL2 CXCR3
Column: jciinsight-9-178823-s249.xlsx-Fig_4A-Upregulated_gene

Paper: PMC11665560
